Paper: PMC4383631
Source: Rummagene, which extracts columns of genes from supplementary tables. Genes are given as human symbols even where the study used another organism, and not in the table's order.

Column: pone.0122220.s005.docx-0-Unnamed_0
Caption: Model-generated estimates of beta coefficients (with 95% confidence intervals) are given as supplementary data (**S1 Table**)  Beta coefficients and P values for mixed models performed on gene expression data (summarised in Table 2).b = beta co-efficient; CI = confidence interval; L/M = lateral/medial; C/MCP = carpal/metacarpophalangeal.(DOCX)  Click here for additional data file
Genes (18): ACAN ADAMTS4 ADAMTS5 BGN COL1A1 COL2A1 COL3A1 COMP DCN FMOD GAPDH LUM MMP14 MMP3 TIMP1 TIMP2 TIMP3 VCAN
